Paper: PMC12465793
Source: Rummagene, which extracts columns of genes from supplementary tables. Genes are given as human symbols even where the study used another organism, and not in the table's order.

Column: 12864_2025_12018_MOESM1_ESM.xlsx-Supplementary_Table_S2-Supplementary_Table_S2_Conserved_genes_of_Purpureocillium_lilacinum-NCHU-NPUST-175_Pl-NCHU-NPUST-175_and_other_fungal_species
Genes (35): POLR2B, ZPR1, CTU1, WDR36, DPH5, MSS51, TSR1, MCM7, AVPR2, USP7, RPN1, TRAF3IP2, EIF3B, BMS1, SRR, TRMT1, RPF2, MT-CO2, TRPC3, TOP1, MT-CO3, ELP3, SEPTIN9, CCT8, PGK1, NOP14, TIMM44, MT-ATP6, FEN1, RPLP0, SOX9, GTPBP4, ESF1, MRPL19, ABCE1
